Paper: PMC7160550
Source: Rummagene, which extracts columns of genes from supplementary tables. Genes are given as human symbols even where the study used another organism, and not in the table's order.

Column: or-43-06-2004.nxml--Gene
Caption: and were associated with cancer were selected for RT-qPCR. Their primers are listed in **Table II**  Primers used in reverse transcription-quantitative PCRCOL4A6SPP1FN1MMP13CXCL13MMP9COL10A1COL27a1COL4A1CXCL10
Genes (9): MMP13 FN1 CXCL10 COL4A1 CXCL13 MMP9 SPP1 COL10A1 COL4A6
